Paper: PMC9961266
Source: Rummagene, which extracts columns of genes from supplementary tables. Genes are given as human symbols even where the study used another organism, and not in the table's order.

Column: ijms-24-04221.nxml--Name
Caption: suggesting that these drugs may be effective candidate drugs for the treatment of fluorosis (**Table 2**)  CMap prediction of the top 10 drugs for fluorosis treatmentCelastrolLDN-193189XPNPEP1GNB5ImportazoleLDHBNUAK1IFNGIFNB1YWHAH
Genes (7): GNB5, IFNB1, IFNG, LDHB, NUAK1, XPNPEP1, YWHAH
